Source: Rummagene, which extracts columns of genes from supplementary tables. Genes are given as human symbols even where the study used another organism, and not in the table's order.

Genes (361): ABI2, ACACB, ACBD4, ACOT1, ACSL4, ACTG1, ACTN1, ACTN2, ACTR1B, ADGRE2, AGR3, AHCYL2, AHNAK2, AKR1B15, AKR1C1, AKR1C2, AKR1C4, ALB, ALDH1A2, ALDH1B1, ALDOC, AMPD1, ANKHD1, ANKRD18B, ANP32B, ANP32D, AP2A2, AP2B1, AREL1, ARF3, ARF5, ARHGEF11, ARL8A, ARPC5L, ARPP19, ATP1A3, ATP2A1, ATP2A3, ATP2B2, ATP5MGL, ATP6V1B1, BRD2, BRD3, CALB1, CALML3, CAP2, CAPNS2, CAPZA1, CAV3, CBR3, CBX3, CBX5, CCT4, CCT6B, CDK11A, CDK13, CDNF, CEACAM6, CELF2, CFL2, CHGB, CHRNB1, CLTCL1, CNN2, COPG2, CRMP1, CSNK2A3, CSTF2T, CTAGE1, CTBP1, CTNNA2, CTNNA3, CTNNB1, CXCL6, CYB5R2, CYRIA, DCAF1, DDAH1, DDTL, DDX19B, DDX39A, DDX3Y, DDX5, DDX50, DES, DHRS4L2, DHX57, DNAJB4, DPYSL3, DST, DYNLL2, DYSF, EEF1B2, EFHD1, EFTUD2, EIF1AY, EIF1B, EIF2S3B, EIF3C, EIF4A2, EIF4E1B, EIF4G3, EIF5AL1, ENPP7, EPB41L3, ERBB4, ERLIN1, ERO1B, FAHD2B, FAM50B, FBLL1, FER1L5, FLNB, FLNC, FUBP1, FUBP3, G3BP2, GALNT13, GAPDHS, GBF1, GBP1, GDAP2, GDI1, GIPC3, GLB1L, GLUD2, GNAL, GNB1, GNB4, GSPT2, H2AC20, H2AZ2, HABP4, HARS2, HDAC2, HECTD4, HFE, HK2, HKDC1, HLA-DQA2, HLA-DRB3, HLA-DRB5, HLA-E, HMGB2, HNRNPA1L2, HNRNPCL1, HNRNPDL, HNRNPH1, HNRNPH2, HNRNPR, HPCA, HRAS, HSP90AB1, HSPA1B, HSPA2, HSPA4L, HTRA3, IDH1, IGF2BP1, IMPA2, IQGAP2, IRF2BPL, KHDRBS2, KIF13A, KIF5C, KPNA3, KRAS, KRT14, KRT16, KRT17, KRT19, KRT2, KRT6B, KRT6C, KRT7, KRT73, KRT75, KRT78, KRT79, KRT85, LIN7A, LRFN2, LRRC1, LRRFIP2, LUC7L, LYST, MAGOHB, MAP1A, MAP2K1, MAP4K3, MAPRE3, MAT1A, MBNL2, MCM5, MGAM, MTHFD1L, MX2, MYH10, MYH11, MYH14, MYL12A, MYL3, MYL6B, MYO18B, NAP1L4, NAPB, NDUFC2, NIN, NME2, NMT2, NRIP1, NSF, OGDHL, OR2A7, ORMDL1, OXSR1, PABPC1L, PABPC3, PABPC4, PCBP2, PCBP3, PCCA, PCDHA9, PCDHGB5, PCK1, PCSK6, PCYT1B, PDHA2, PDIA3, PDILT, PEX1, PGAM2, PGAM4, PGK2, PGRMC2, PKLR, PLS3, PMM1, POGLUT2, POM121, PPIC, PPIE, PPP2CB, PPP2R1B, PPP3R2, PRDX2, PRDX4, PROSER3, PRPH, PRPS1, PRPS1L1, PRSS1, PSMA8, PTBP3, PYCR2, PYGM, RAB11A, RAB11FIP2, RAB1B, RAB2B, RAB35, RAB6B, RAC2, RAC3, RAD23A, RAET1G, RAET1L, RALA, RAP1B, RBBP7, RBM23, RBM4B, RBMXL1, RBMXL2, RDX, RHOC, RHOQ, RHOT1, RNF123, RNF20, ROCK2, RPL10L, RPL26L1, RPL36AL, RPL3L, RPLP1, RPRD1A, RPS27, RPS4Y1, RPS4Y2, RRAS2, S100A7A, SAR1B, SEC23B, SEC61A2, SERPINA2, SERPINB4, SERPINB8, SETD2, SETSIP, SFPQ, SFXN3, SGPP1, SHMT1, SIRPB1, SLC22A4, SLC25A13, SLC25A4, SLC25A6, SMARCC1, SNRPA, SNRPG, SNRPN, SNX3, SOX10, SP140L, SPTBN2, SPTBN4, SRSF12, SRSF6, SRSF7, SRSF8, STIM2, STK25, STMN2, STRBP, STRN3, TAF15, TAGLN3, TBL1X, THBS2, THBS4, TIA1, TLE4, TLN2, TMED4, TNPO2, TPM2, TPM4, TSLIG3B, TSNAXIP1, TUBA1B, TUBB4A, TUBB6, TUBB8, TUBG2, U2AF1, UBE2D2, UBE2NL, UBE2V2, UBP1, UBQLN1, UNC13C, UQCRHL, VAMP2, VAPB, YBX3, YES1, YTHDF2, YTHDF3, YWHAG
Column: mmc7.xlsx-LFQ_of_deglycosylated_HLA_pepti-Mapped_Genes
Caption: Supplementary File 7

Genes (1133): ABCF1, ABI1, ABLIM1, ABLIM3, ABRAXAS1, ACAA2, ACAD9, ACADM, ACADVL, ACAP1, ACOT13, ACOT8, ACOT9, ACSL1, ACSL4, ACTA2, ACTB, ACTBL2, ACTC1, ACTL6A, ACTN1, ACTN4, ACTR1A, ACTR2, ACTR3, ADAM10, ADAM15, ADAM17, ADD1, ADD3, AFG3L2, AGK, AGPS, AGRN, AHNAK, AHSA1, AIFM1, AIMP1, AIMP2, AK2, AK4, ALAD, ALCAM, ALDH18A1, ALDH1A3, ALDH1B1, ALDOA, ALYREF, ANLN, ANXA1, ANXA11, ANXA2, AP2A1, AP2A2, AP2B1, AP2M1, APP, APRT, ARF3, ARL6IP4, ARPC1A, ARPC1B, ARPC2, ARPC3, ARPC4, ARPC5, ARPC5L, ATP5F1A, ATP5F1B, ATP5F1C, ATP5ME, ATP5MG, ATP5PB, ATP5PD, ATP5PO, ATP6V1A, ATP6V1D, ATP6V1E1, ATXN2L, AXL, AZGP1, B2M, B4GALT1, BABAM1, BAG2, BAIAP2, BANF1, BAZ1A, BCAS2, BCKDHA, BCLAF1, BPHL, BPIFB1, BRCC3, BRPF3, BUB3, CACYBP, CALD1, CALM1, CALR, CALU, CANX, CAP1, CAPG, CAPN15, CAPRIN1, CAPZA1, CAPZA2, CAPZB, CASP14, CAST, CAT, CAVIN1, CAVIN3, CBR4, CBX3, CBX5, CCAR2, CCN1, CCT2, CCT3, CCT4, CCT5, CCT6A, CCT7, CCT8, CD2AP, CD2BP2, CD44, CD59, CD74, CDC42, CDC5L, CDC73, CDH1, CDH3, CDK1, CEP170, CETN2, CFAP74, CFL1, CGN, CHCHD3, CHCHD6, CHMP1B, CHMP2A, CHMP2B, CHMP4B, CHP1, CISD3, CKAP4, CLTA, CLTB, CLTC, CLU, CMAS, CMPK1, CNP, CNPY3, COL18A1, COLGALT1, COPA, COPB2, COPE, COPS4, CORO1B, CORO1C, CORO2A, COX5A, COX6A1, COX6C, COX7C, CPD, CPNE1, CPSF6, CPSF7, CRELD1, CROCC2, CSE1L, CSN3, CSNK2A2, CSNK2B, CTBP1, CTNNA1, CTNND1, CTSB, CTSC, CTSD, CTTN, CYC1, DAP3, DARS1, DBN1, DBT, DCAF8L1, DCPS, DCTN2, DDB1, DDOST, DDRGK1, DDX1, DDX17, DDX19A, DDX21, DDX39A, DDX3X, DDX41, DDX46, DDX5, DEFA1, DEK, DES, DHX15, DHX9, DIABLO, DKC1, DLAT, DLG1, DLST, DMBT1, DNAAF10, DNAJA1, DNAJA2, DNAJA3, DNAJB11, DNAJB12, DNAJC19, DNAJC9, DPY30, DRG1, DSG2, DSP, DYNC1I2, DYNLL1, DYNLRB2, EBNA1BP2, ECH1, ECHS1, EEF1A1, EEF1A2, EEF1B2, EEF1D, EEF1E1, EEF1G, EEF2, EEFSEC, EFTUD2, EHD1, EHHADH, EIF2A, EIF2AK2, EIF2S1, EIF2S2, EIF2S3, EIF3A, EIF3B, EIF3CL, EIF3D, EIF3E, EIF3F, EIF3I, EIF3J, EIF4A2, EIF4A3, EIF4B, EIF4E, EIF4E2, EIF5A, EIF5B, EIF6, ELAVL1, ELOB, ELOC, EMC1, EMC10, EMC2, EMC7, EMC8, EML4, ENO1, ENY2, EPB41L2, EPDR1, EPPK1, EPRS1, ERBB2, ERH, ERLIN2, ERP29, ERP44, ETFA, ETFB, ETHE1, EWSR1, EXOSC2, EXOSC4, EXOSC5, EXOSC6, EXOSC8, EZH1, EZR, F11R, FAM120A, FAM3C, FARSA, FARSB, FASN, FAU, FBF1, FBL, FDCSP, FEN1, FKBP4, FLNA, FLNB, FLOT1, FUBP3, FUS, FXR1, FXR2, FYTTD1, G3BP1, G3BP2, GADD45GIP1, GALNT3, GANAB, GAPDH, GAR1, GFM1, GGCT, GLG1, GLS, GLUD1, GMPS, GNAS, GNB1, GNB2, GNPTG, GOLM1, GPD2, GPX1, GRB7, GRN, GSN, GSPT1, GSR, GSTP1, GTF2E2, GTF2I, H1-0, H1-1, H1-10, H1-2, H1-4, H1-5, H2AC18, H2AC4, H2AC6, H2AX, H2AZ2, H2BC12, H2BC21, H2BC26, H3-3A, H3C15, H4C1, HADHA, HADHB, HBA1, HDAC7, HDGFL2, HDLBP, HEATR5A, HEXB, HIP1R, HLA-A, HLA-B, HLA-C, HLA-DPB1, HLA-DRA, HLA-DRB1, HLA-DRB3, HLA-DRB4, HLA-DRB5, HLA-E, HLA-F, HLA-G, HMGA1, HMOX2, HNRNPA0, HNRNPA1, HNRNPA2B1, HNRNPA3, HNRNPAB, HNRNPC, HNRNPD, HNRNPDL, HNRNPF, HNRNPH1, HNRNPH3, HNRNPK, HNRNPL, HNRNPLL, HNRNPM, HNRNPR, HNRNPU, HNRNPUL1, HNRNPUL2, HP1BP3, HPX, HS3ST1, HSD17B10, HSD17B4, HSD17B8, HSDL2, HSP90AA1, HSP90AB1, HSP90B1, HSPA1A, HSPA1L, HSPA2, HSPA4, HSPA5, HSPA8, HSPA9, HSPB1, HSPD1, HSPE1, HSPG2, HTATSF1, HYOU1, IARS2, ICAM1, IDH1, IDH2, IDH3A, IDH3B, IDH3G, IFI16, IGF2BP1, IGF2BP2, IGF2BP3, IGLL5, IKBIP, ILF2, ILF3, IMMT, IMPDH2, IQGAP1, ISY1, ITGA6, ITGB1, ITGB6, IWS1, JCHAIN, JUP, KARS1, KCNK10, KHDRBS1, KHDRBS3, KHSRP, KPNB1, KPRP, KRR1, KRT1, KRT13, KRT14, KRT16, KRT18, KRT19, KRT23, KRT4, KRT74, KRT79, KRT9, KTN1, LACTB, LAD1, LAMA3, LAMA5, LAMB1, LAMB2, LAMB3, LAMC1, LAMC2, LDHA, LGALS1, LGALS3, LGALS3BP, LGMN, LIMA1, LIMCH1, LIN7C, LMAN1, LMNA, LMNB1, LMNB2, LMO7, LOC102724594, LRRC47, LRRC59, LRRFIP1, LRRFIP2, LSG1, LSM1, LSM12, LTF, LUC7L2, LUC7L3, LYRM4, LYRM7, LYZ, MACROD1, MACROH2A1, MACROH2A2, MAOB, MAP1B, MAP4, MAP7, MARCKS, MATR3, MBNL2, MCCC1, MCCC2, MCM3, MCM4, MCM7, MDH2, MET, METTL15, MIA3, MIF, MISP, MMAB, MOGS, MORF4L1, MORF4L2, MPHOSPH6, MPLKIP, MRE11, MRM1, MRPL1, MRPL10, MRPL11, MRPL12, MRPL13, MRPL14, MRPL15, MRPL16, MRPL17, MRPL18, MRPL19, MRPL21, MRPL22, MRPL23, MRPL24, MRPL27, MRPL28, MRPL30, MRPL38, MRPL39, MRPL4, MRPL41, MRPL43, MRPL44, MRPL45, MRPL50, MRPL51, MRPL52, MRPL53, MRPL58, MRPS10, MRPS11, MRPS14, MRPS17, MRPS18B, MRPS2, MRPS22, MRPS23, MRPS25, MRPS26, MRPS27, MRPS28, MRPS30, MRPS31, MRPS33, MRPS6, MRPS7, MRPS9, MTA2, MTAP, MTCH2, MTHFD1, MTREX, MUC5B, MVP, MYEF2, MYH10, MYH14, MYH9, MYL12B, MYL6, MYL6B, MYL9, MYO18A, MYO5A, MYO6, MYRF, MZT2B, NABP2, NACA, NADK2, NAMPT, NAPA, NCBP2, NCEH1, NCLN, NDUFA10, NDUFA12, NDUFA13, NDUFA2, NDUFA5, NDUFA6, NDUFA7, NDUFA8, NDUFAF3, NDUFB1, NDUFB10, NDUFB4, NDUFS1, NDUFS3, NDUFS4, NDUFS5, NDUFS6, NDUFS7, NDUFS8, NDUFV1, NDUFV2, NEK7, NES, NF2, NFS1, NHERF2, NHP2, NIPSNAP1, NIPSNAP2, NKIRAS2, NME1, NMT1, NOB1, NOLC1, NONO, NOP10, NOP16, NOP2, NOSIP, NPM1, NSUN2, NUCB1, NUCLEOLIN, NUDT21, NUFIP2, NUP54, NUP93, NUP98, OAT, OCIAD2, OGDH, OPA1, ORC2, OS9, P4HA1, P4HB, PA2G4, PABPC1, PABPC4, PABPN1, PAICS, PAM16, PARP1, PAWR, PBDC1, PCBD1, PCBP1, PCBP2, PCDH1, PCK2, PCNA, PCYT1A, PDCD10, PDHA1, PDHB, PDIA3, PDIA4, PDIA6, PDLIM7, PDRG1, PECR, PES1, PFDN1, PFDN2, PFDN6, PFKFB3, PFKP, PFN1, PFN2, PGAM5, PGK1, PHB1, PHB2, PHF5A, PHGDH, PHLDA1, PICALM, PIGR, PIH1D1, PIP, PKM, PKP2, PKP3, PLAU, PLEC, PLOD2, PLOD3, PLRG1, PLXNB2, PNKP, POLDIP3, POLE3, POLR1C, POLR2C, POLR2K, POLR2L, POTEE, POTEF, POTEJ, PPA2, PPIA, PPIB, PPID, PPL, PPP1CB, PPP1R12A, PPP1R12C, PPP1R13L, PPP1R18, PPP1R9B, PPP2CB, PQBP1, PRDX1, PRDX2, PRDX3, PRDX4, PRDX6, PRKAR2A, PRKRA, PRODH2, PRPF19, PRPF3, PRPF31, PRPF4, PRR4, PRRC2A, PRRC2C, PRSS23, PSAP, PSIP1, PSMA1, PSMA2, PSMA5, PSMA6, PSMA7, PSMB4, PSMC2, PSMC3, PSMC4, PSMC5, PSMC6, PSMD1, PSMD11, PSMD2, PSMD3, PSMD6, PSMD7, PSME1, PSME2, PSPC1, PTBP1, PTK7, PTRH1, PTRH2, PUF60, PURB, PWP1, PYCR1, PYCR3, QKI, RAB11A, RAB11FIP1, RAB14, RAB5A, RAB5C, RAB7A, RABL3, RACK1, RAE1, RALY, RAN, RANBP1, RANGAP1, RARRES1, RARS1, RASAL1, RBBP4, RBBP7, RBM10, RBM14, RBM17, RBM39, RBM4, RBM8A, RBMX, RBPMS, RCC1, RCC2, RCN1, RCN2, REPS1, RNF40, RNH1, RNMT, RNPC3, ROMO1, RPA1, RPA3, RPAP3, RPIA, RPL10A, RPL11, RPL12, RPL13, RPL13A, RPL14, RPL15, RPL17, RPL18, RPL18A, RPL19, RPL21, RPL22, RPL22L1, RPL23, RPL23A, RPL24, RPL26, RPL27, RPL27A, RPL28, RPL29, RPL3, RPL30, RPL31, RPL32, RPL35, RPL35A, RPL36, RPL36A, RPL37, RPL37A, RPL38, RPL39, RPL5, RPL6, RPL7, RPL7A, RPL8, RPL9, RPLP0, RPLP1, RPLP2, RPN1, RPRD1B, RPS10, RPS11, RPS12, RPS13, RPS14, RPS15, RPS15A, RPS16, RPS17, RPS18, RPS19, RPS2, RPS20, RPS23, RPS24, RPS25, RPS26, RPS27A, RPS28, RPS29, RPS3, RPS3A, RPS4X, RPS5, RPS6, RPS7, RPS8, RPSA, RRBP1, RSL1D1, RSU1, RTCB, RTRAF, RUVBL1, RUVBL2, S100A10, S100A11, S100A13, S100A16, S100A6, S100A8, S100A9, SACK1D, SAE1, SAFB, SAMHD1, SAP30BP, SARS2, SART1, SART3, SCGB1D2, SCIN, SCP2, SDF2, SDF2L1, SDHA, SDHB, SEC61B, SEH1L, SERBP1, SERPINA3, SERPINH1, SETSIP, SF3A1, SF3B1, SF3B2, SF3B3, SF3B5, SF3B6, SFN, SFPQ, SFXN1, SFXN3, SHMT2, SLC25A10, SLC25A24, SLC25A3, SLC25A5, SLC25A6, SLC39A10, SLC39A6, SLIRP, SLPI, SMARCC2, SMARCE1, SMG9, SND1, SNRNP40, SNRNP70, SNRPA1, SNRPB, SNRPD1, SNRPD2, SNRPD3, SNRPE, SNRPF, SNRPG, SNU13, SNW1, SNX3, SOD3, SPATS2L, SPECC1L, SPIN1, SPPL2A, SPTAN1, SPTBN1, SPTLC1, SQOR, SRP14, SRP68, SRP72, SRP9, SRPRB, SRRM1, SRRM2, SRSF1, SRSF10, SRSF11, SRSF2, SRSF3, SRSF4, SRSF5, SRSF6, SRSF7, SRSF9, SSB, SSBP1, SSR2, SSRP1, ST13, STATH, STAU1, STIM1, STOML2, STRAP, STRBP, STUB1, STX6, SUCLG1, SUGT1, SVIL, SYNCRIP, TAF15, TARS2, TCOF1, TCP1, TDRD15, TES, TFAM, TFRC, TGFBI, TGM2, THEM6, THRAP3, TIMM44, TIMM50, TINAGL1, TJP1, TJP2, TKT, TMA16, TMED10, TMOD3, TMPO, TMX2, TOMM20, TOMM34, TOMM70, TOP2A, TOR1AIP1, TPD52L1, TPD52L2, TPI1, TPM1, TPM3, TPM4, TPP1, TRA2A, TRA2B, TRAP1, TRIM21, TRIM25, TRIM28, TRIM4, TRIOBP, TRMT1, TRMT112, TSLIG3A, TSLIG3B, TUBA1B, TUBA1C, TUBA4A, TUBB, TUBB3, TUBB4B, TUBG1, TUFM, TWF1, TXLNA, TXNDC5, TYMP, U2AF2, UBA1, UBA52, UBL4A, UBQLN4, UBTF, UGDH, UGGT1, UGP2, UPF1, UQCRC1, UQCRC2, UQCRH, UQCRQ, UTP3, UXS1, VARS1, VASP, VAT1, VBP1, VCL, VCP, VDAC1, VDAC2, VIM, VPS37B, WDR82, WIPF2, WTAP, XRCC1, XRCC5, XRCC6, YBX1, YBX3, YME1L1, YWHAB, YWHAE, YWHAQ, YWHAZ, ZC3H15, ZC3HAV1, ZFP91, ZFR, ZGPAT, ZNF174, ZNF185, ZNF207, ZNF326, ZNF385A
Column: mmc4.xlsx-Control-Gene
Caption: Supplementary File 4

Genes (1134): ABCF1, ABI1, ABLIM1, ABLIM3, ABRAXAS1, ACAA2, ACAD9, ACADM, ACADVL, ACAP1, ACOT13, ACOT8, ACOT9, ACSL1, ACSL4, ACTA2, ACTB, ACTBL2, ACTC1, ACTL6A, ACTN1, ACTN4, ACTR1A, ACTR2, ACTR3, ADAM10, ADAM15, ADAM17, ADD1, ADD3, AFG3L2, AGK, AGPS, AGRN, AHNAK, AHSA1, AIFM1, AIMP1, AIMP2, AK2, AK4, ALAD, ALCAM, ALDH18A1, ALDH1A3, ALDH1B1, ALDOA, ALYREF, ANLN, ANXA1, ANXA11, ANXA2, AP2A1, AP2A2, AP2B1, AP2M1, APP, APRT, ARF3, ARL6IP4, ARPC1A, ARPC1B, ARPC2, ARPC3, ARPC4, ARPC5, ARPC5L, ATP5F1A, ATP5F1B, ATP5F1C, ATP5ME, ATP5MG, ATP5PB, ATP5PD, ATP5PO, ATP6V1A, ATP6V1D, ATP6V1E1, ATXN2L, AXL, AZGP1, B2M, B4GALT1, BABAM1, BAG2, BAIAP2, BANF1, BAZ1A, BCAS2, BCKDHA, BCLAF1, BPHL, BPIFB1, BRCC3, BRPF3, BUB3, CACYBP, CALD1, CALM1, CALR, CALU, CANX, CAP1, CAPG, CAPN15, CAPRIN1, CAPZA1, CAPZA2, CAPZB, CASP14, CAST, CAT, CAVIN1, CAVIN3, CBR4, CBX3, CBX5, CCAR2, CCN1, CCT2, CCT3, CCT4, CCT5, CCT6A, CCT7, CCT8, CD2AP, CD2BP2, CD44, CD59, CD74, CDC42, CDC5L, CDC73, CDH1, CDH3, CDK1, CEP170, CETN2, CFAP74, CFL1, CGN, CHCHD3, CHCHD6, CHMP1B, CHMP2A, CHMP2B, CHMP4B, CHP1, CISD3, CKAP4, CLTA, CLTB, CLTC, CLU, CMAS, CMPK1, CNP, CNPY3, COL18A1, COLGALT1, COPA, COPB2, COPE, COPS4, CORO1B, CORO1C, CORO2A, COX5A, COX6A1, COX6C, COX7C, CPD, CPNE1, CPSF6, CPSF7, CRELD1, CROCC2, CSE1L, CSN3, CSNK2A2, CSNK2B, CTBP1, CTNNA1, CTNND1, CTSB, CTSC, CTSD, CTTN, CYC1, DAP3, DARS1, DBN1, DBT, DCAF8L1, DCPS, DCTN2, DDB1, DDOST, DDRGK1, DDX1, DDX17, DDX19A, DDX21, DDX39A, DDX3X, DDX41, DDX46, DDX5, DEFA1, DEK, DES, DHX15, DHX9, DIABLO, DKC1, DLAT, DLG1, DLST, DMBT1, DNAAF10, DNAJA1, DNAJA2, DNAJA3, DNAJB11, DNAJB12, DNAJC19, DNAJC9, DPY30, DRG1, DSG2, DSP, DYNC1I2, DYNLL1, DYNLRB2, EBNA1BP2, ECH1, ECHS1, EEF1A1, EEF1A2, EEF1B2, EEF1D, EEF1E1, EEF1G, EEF2, EEFSEC, EFTUD2, EHD1, EHHADH, EIF2A, EIF2AK2, EIF2S1, EIF2S2, EIF2S3, EIF3A, EIF3B, EIF3CL, EIF3D, EIF3E, EIF3F, EIF3I, EIF3J, EIF4A2, EIF4A3, EIF4B, EIF4E, EIF4E2, EIF5A, EIF5B, EIF6, ELAVL1, ELOB, ELOC, EMC1, EMC10, EMC2, EMC7, EMC8, EML4, ENO1, ENY2, EPB41L2, EPDR1, EPPK1, EPRS1, ERBB2, ERH, ERLIN2, ERP29, ERP44, ETFA, ETFB, ETHE1, EWSR1, EXOSC2, EXOSC4, EXOSC5, EXOSC6, EXOSC8, EZH1, EZR, F11R, FAM120A, FAM3C, FARSA, FARSB, FASN, FAU, FBF1, FBL, FDCSP, FEN1, FKBP4, FLNA, FLNB, FLOT1, FUBP3, FUS, FXR1, FXR2, FYTTD1, G3BP1, G3BP2, GADD45GIP1, GALNT3, GANAB, GAPDH, GAR1, GFM1, GGCT, GLG1, GLS, GLUD1, GMPS, GNAS, GNB1, GNB2, GNPTG, GOLM1, GPD2, GPX1, GRB7, GRN, GSN, GSPT1, GSR, GSTP1, GTF2E2, GTF2I, H1-0, H1-1, H1-10, H1-2, H1-4, H1-5, H2AC18, H2AC4, H2AC6, H2AX, H2AZ2, H2BC12, H2BC21, H2BC26, H3-3A, H3C15, H4C1, HADHA, HADHB, HBA1, HDAC7, HDGFL2, HDLBP, HEATR5A, HEXB, HIP1R, HLA-A, HLA-B, HLA-C, HLA-DPB1, HLA-DRA, HLA-DRB1, HLA-DRB3, HLA-DRB4, HLA-DRB5, HLA-E, HLA-F, HLA-G, HMGA1, HMOX2, HNRNPA0, HNRNPA1, HNRNPA2B1, HNRNPA3, HNRNPAB, HNRNPC, HNRNPD, HNRNPDL, HNRNPF, HNRNPH1, HNRNPH3, HNRNPK, HNRNPL, HNRNPLL, HNRNPM, HNRNPR, HNRNPU, HNRNPUL1, HNRNPUL2, HP1BP3, HPX, HS3ST1, HSD17B10, HSD17B4, HSD17B8, HSDL2, HSP90AA1, HSP90AB1, HSP90B1, HSPA1A, HSPA1L, HSPA2, HSPA4, HSPA5, HSPA8, HSPA9, HSPB1, HSPD1, HSPE1, HSPG2, HTATSF1, HYOU1, IARS2, ICAM1, IDH1, IDH2, IDH3A, IDH3B, IDH3G, IFI16, IGF2BP1, IGF2BP2, IGF2BP3, IGLL5, IKBIP, ILF2, ILF3, IMMT, IMPDH2, IQGAP1, ISY1, ITGA6, ITGB1, ITGB6, IWS1, JCHAIN, JUP, KARS1, KCNK10, KHDRBS1, KHDRBS3, KHSRP, KPNB1, KPRP, KRR1, KRT1, KRT10, KRT13, KRT17, KRT18, KRT19, KRT4, KRT5, KRT6C, KRT74, KRT86, KRT9, KTN1, LACTB, LAD1, LAMA3, LAMA5, LAMB1, LAMB2, LAMB3, LAMC1, LAMC2, LDHA, LGALS1, LGALS3, LGALS3BP, LGMN, LIMA1, LIMCH1, LIN7C, LMAN1, LMNA, LMNB1, LMNB2, LMO7, LOC102724594, LRRC47, LRRC59, LRRFIP1, LRRFIP2, LSG1, LSM1, LSM12, LTF, LUC7L2, LUC7L3, LYRM4, LYRM7, LYZ, MACROD1, MACROH2A1, MACROH2A2, MAOB, MAP1B, MAP4, MAP7, MARCKS, MATR3, MBNL2, MCCC1, MCCC2, MCM3, MCM4, MCM7, MDH2, MET, METTL15, MIA3, MIF, MISP, MMAB, MOGS, MORF4L1, MORF4L2, MPHOSPH6, MPLKIP, MRE11, MRM1, MRPL1, MRPL10, MRPL11, MRPL12, MRPL13, MRPL14, MRPL15, MRPL16, MRPL17, MRPL18, MRPL19, MRPL21, MRPL22, MRPL23, MRPL24, MRPL27, MRPL28, MRPL30, MRPL38, MRPL39, MRPL4, MRPL41, MRPL43, MRPL44, MRPL45, MRPL50, MRPL51, MRPL52, MRPL53, MRPL58, MRPS10, MRPS11, MRPS14, MRPS17, MRPS18B, MRPS2, MRPS22, MRPS23, MRPS25, MRPS26, MRPS27, MRPS28, MRPS30, MRPS31, MRPS33, MRPS6, MRPS7, MRPS9, MTA2, MTAP, MTCH2, MTHFD1, MTREX, MUC5B, MVP, MYEF2, MYH10, MYH14, MYH9, MYL12B, MYL6, MYL6B, MYL9, MYO18A, MYO5A, MYO6, MYRF, MZT2B, NABP2, NACA, NADK2, NAMPT, NAPA, NCBP2, NCEH1, NCLN, NDUFA10, NDUFA12, NDUFA13, NDUFA2, NDUFA5, NDUFA6, NDUFA7, NDUFA8, NDUFAF3, NDUFB1, NDUFB10, NDUFB4, NDUFS1, NDUFS3, NDUFS4, NDUFS5, NDUFS6, NDUFS7, NDUFS8, NDUFV1, NDUFV2, NEK7, NES, NF2, NFS1, NHERF2, NHP2, NIPSNAP1, NIPSNAP2, NKIRAS2, NME1, NMT1, NOB1, NOLC1, NONO, NOP10, NOP16, NOP2, NOSIP, NPM1, NSUN2, NUCB1, NUCLEOLIN, NUDT21, NUFIP2, NUP54, NUP93, NUP98, OAT, OCIAD2, OGDH, OPA1, ORC2, OS9, P4HA1, P4HB, PA2G4, PABPC1, PABPC4, PABPN1, PAICS, PAM16, PARP1, PAWR, PBDC1, PCBD1, PCBP1, PCBP2, PCDH1, PCK2, PCNA, PCYT1A, PDCD10, PDHA1, PDHB, PDIA3, PDIA4, PDIA6, PDLIM7, PDRG1, PECR, PES1, PFDN1, PFDN2, PFDN6, PFKFB3, PFKP, PFN1, PFN2, PGAM5, PGK1, PHB1, PHB2, PHF5A, PHGDH, PHLDA1, PICALM, PIGR, PIH1D1, PIP, PKM, PKP2, PKP3, PLAU, PLEC, PLOD2, PLOD3, PLRG1, PLXNB2, PNKP, POLDIP3, POLE3, POLR1C, POLR2C, POLR2K, POLR2L, POTEE, POTEF, POTEJ, PPA2, PPIA, PPIB, PPID, PPL, PPP1CB, PPP1R12A, PPP1R12C, PPP1R13L, PPP1R18, PPP1R9B, PPP2CB, PQBP1, PRDX1, PRDX2, PRDX3, PRDX4, PRDX6, PRKAR2A, PRKRA, PRODH2, PRPF19, PRPF3, PRPF31, PRPF4, PRR4, PRRC2A, PRRC2C, PRSS23, PSAP, PSIP1, PSMA1, PSMA2, PSMA5, PSMA6, PSMA7, PSMB4, PSMC2, PSMC3, PSMC4, PSMC5, PSMC6, PSMD1, PSMD11, PSMD2, PSMD3, PSMD6, PSMD7, PSME1, PSME2, PSPC1, PTBP1, PTK7, PTRH1, PTRH2, PUF60, PURB, PWP1, PYCR1, PYCR3, QKI, RAB11A, RAB11FIP1, RAB14, RAB5A, RAB5C, RAB7A, RABL3, RACK1, RAE1, RALY, RAN, RANBP1, RANGAP1, RARRES1, RARS1, RASAL1, RBBP4, RBBP7, RBM10, RBM14, RBM17, RBM39, RBM4, RBM8A, RBMX, RBPMS, RCC1, RCC2, RCN1, RCN2, REPS1, RNF40, RNH1, RNMT, RNPC3, ROMO1, RPA1, RPA3, RPAP3, RPIA, RPL10A, RPL11, RPL12, RPL13, RPL13A, RPL14, RPL15, RPL17, RPL18, RPL18A, RPL19, RPL21, RPL22, RPL22L1, RPL23, RPL23A, RPL24, RPL26, RPL27, RPL27A, RPL28, RPL29, RPL3, RPL30, RPL31, RPL32, RPL35, RPL35A, RPL36, RPL36A, RPL37, RPL37A, RPL38, RPL39, RPL5, RPL6, RPL7, RPL7A, RPL8, RPL9, RPLP0, RPLP1, RPLP2, RPN1, RPRD1B, RPS10, RPS11, RPS12, RPS13, RPS14, RPS15, RPS15A, RPS16, RPS17, RPS18, RPS19, RPS2, RPS20, RPS23, RPS24, RPS25, RPS26, RPS27A, RPS28, RPS29, RPS3, RPS3A, RPS4X, RPS5, RPS6, RPS7, RPS8, RPSA, RRBP1, RSL1D1, RSU1, RTCB, RTRAF, RUVBL1, RUVBL2, S100A10, S100A11, S100A13, S100A16, S100A6, S100A8, S100A9, SACK1D, SAE1, SAFB, SAMHD1, SAP30BP, SARS2, SART1, SART3, SCGB1D2, SCIN, SCP2, SDF2, SDF2L1, SDHA, SDHB, SEC61B, SEH1L, SERBP1, SERPINA3, SERPINH1, SETSIP, SF3A1, SF3B1, SF3B2, SF3B3, SF3B5, SF3B6, SFN, SFPQ, SFXN1, SFXN3, SHMT2, SLC25A10, SLC25A24, SLC25A3, SLC25A5, SLC25A6, SLC39A10, SLC39A6, SLIRP, SLPI, SMARCC2, SMARCE1, SMG9, SND1, SNRNP40, SNRNP70, SNRPA1, SNRPB, SNRPD1, SNRPD2, SNRPD3, SNRPE, SNRPF, SNRPG, SNU13, SNW1, SNX3, SOD3, SPATS2L, SPECC1L, SPIN1, SPPL2A, SPTAN1, SPTBN1, SPTLC1, SQOR, SRP14, SRP68, SRP72, SRP9, SRPRB, SRRM1, SRRM2, SRSF1, SRSF10, SRSF11, SRSF2, SRSF3, SRSF4, SRSF5, SRSF6, SRSF7, SRSF9, SSB, SSBP1, SSR2, SSRP1, ST13, STATH, STAU1, STIM1, STOML2, STRAP, STRBP, STUB1, STX6, SUCLG1, SUGT1, SVIL, SYNCRIP, TAF15, TARS2, TCOF1, TCP1, TDRD15, TES, TFAM, TFRC, TGFBI, TGM2, THEM6, THRAP3, TIMM44, TIMM50, TINAGL1, TJP1, TJP2, TKT, TMA16, TMED10, TMOD3, TMPO, TMX2, TOMM20, TOMM34, TOMM70, TOP2A, TOR1AIP1, TPD52L1, TPD52L2, TPI1, TPM1, TPM3, TPM4, TPP1, TRA2A, TRA2B, TRAP1, TRIM21, TRIM25, TRIM28, TRIM4, TRIOBP, TRMT1, TRMT112, TSLIG3A, TSLIG3B, TUBA1B, TUBA1C, TUBA4A, TUBB, TUBB3, TUBB4B, TUBG1, TUFM, TWF1, TXLNA, TXNDC5, TYMP, U2AF2, UBA1, UBA52, UBL4A, UBQLN4, UBTF, UGDH, UGGT1, UGP2, UPF1, UQCRC1, UQCRC2, UQCRH, UQCRQ, UTP3, UXS1, VARS1, VASP, VAT1, VBP1, VCL, VCP, VDAC1, VDAC2, VIM, VPS37B, WDR82, WIPF2, WTAP, XRCC1, XRCC5, XRCC6, YBX1, YBX3, YME1L1, YWHAB, YWHAE, YWHAQ, YWHAZ, ZC3H15, ZC3HAV1, ZFP91, ZFR, ZGPAT, ZNF174, ZNF185, ZNF207, ZNF326, ZNF385A
Column: mmc4.xlsx-Infection-Gene
Caption: Supplementary File 4

Paper: PMC10580047 (part 3 of 6)
